Source: Rummagene, which extracts columns of genes from supplementary tables. Genes are given as human symbols even where the study used another organism, and not in the table's order.

Genes (38): PHF6, MPL, EP300, ZRSR2, ASXL1, KIT, PDGFRA, CALR, FLT3, DNMT3A, IDH2, ETNK1, BCOR, KRAS, WT1, PDGFRB, EZH2, TP53, NPM1, SH2B3, U2AF1, SETBP1, CUX1, GATA2, ETV6, CEBPA, PTPN11, NF1, CSF3R, IDH1, TET2, RUNX1, CBL, SRSF2, RAD21, NRAS, JAK2, SF3B1
Column: oncotarget-11-4411.nxml--Gene
Caption: Data in Supplementary Table 1, Supplementary Table 2, Figure 2 and **Table 4**  Frequency comparison of gene mutations in CMML patientsTET2**SRSF2ASXL1**ZRSR2DNMT3A**NRAS**CBLRUNX1**EZH2NPM1SF3B1KRASNF1SETBP1**ETV6JAK2KITPHF6TP53U2AF1BCORGATA2IDH1IDH2PDGFRAPDGFRBPTPN11RAD21WT1CEBPASH2B3CSF3RSUZI12CALRFLT3MPLIKZFCUX1EP300ETNK1

Paper: PMC7720771
